Gene lists read by software from the paper's tables and supplementary files (Rummagene). Names were converted to human gene symbols, whatever the organism studied; row order is not kept.

Genes (5): RPS6KA1, RPS6KA2, RPS6KA3, RPS6KA4, RPS6KA5
Column: fonc-03-00201.nxml--Unnamed_0; fonc-03-00201.nxml--Mouse_human
Caption: the cell proliferation and transformation, but also the cell death as summarized in Table **3**  RSK2 substrates and cellular function in cell proliferation and transformationCREBERaKeratin 18Histone H3NFAT3LKB1IkBaATF1Caspase-8H2BH2AX

Genes (6): ATF1, CREB1, H2AX, H2BC21, NFATC4, STK11
Column: fonc-03-00201.nxml--Substrate

Paper: PMC3733026
